Gene lists read by software from the paper's tables and supplementary files (Rummagene). Names were converted to human gene symbols, whatever the organism studied; row order is not kept.

Genes (22): CAT, GAPDH, ITPR1, ITPR2, ITPR3, MCU, MCUB, MCUR1, MICU1, MICU2, ORAI1, ORAI2, ORAI3, PLA2G6, SLC25A23, SLC8B1, SMDT1, SOD1, SOD2, STIM1, STIM2, TMEM65
Column: JNC-169-0.nxml-TABLE_1-Gene

Paper: PMC11973445
